Gene lists read by software from the paper's tables and supplementary files (Rummagene). Names were converted to human gene symbols, whatever the organism studied; row order is not kept.

Genes (26): NPM1, TET2, MPL, ASXL1, EZH2, SF3B1, CBL, PTPN11, SETBP1, WT1, DNMT3A, IDH1, KRAS, KMT2A, IDH2, ETV6, KIT, JAK2, NRAS, RUNX1, SRSF2, PHF6, TP53, U2AF1, CEBPA, ZRSR2
Column: oncotarget-09-24970.nxml--Gene
Caption: were analyzed by a sensitive next-generation sequencing (NGS) assay for 112 genes (see Table **3**)  Mutations of 112 genes analyzed in this studyKMT3AMAP2K4MAP3K7MDM2MEF2BMLH1MTHFRNF2NOTCH2NQO1NT5C2NTRK1NTRK2PDGFRAPIGAPIK3CAPTENRAD21SMAD4SMC1ASMC3STAG2STAT5ASTAT5BSYKTERCTRAF3XRCC1

Genes (27): IKZF1, BRAF, BCL2, RB1, BCOR, AKT3, ABCB1, SH2B3, ATM, AKT2, CBLB, NOTCH1, BCORL1, CSF3R, CALR, CBLC, CDKN2A, FBXW7, ATRX, APC, ABCC3, CARD11, AMER1, HRAS, CACNA1E, TPMT, MYD88
Column: oncotarget-09-24970.nxml--Gene_1

Genes (28): CUX1, KMT2C, CSF1R, DIS3, DNAH9, IL17RA, CD79B, GSTM1, ERCC1, CYP2C19, CTLA4, KDM6A, JAK3, CRLF2, CDA, GSTP1, GATA2, CYP3A4, ID3, CCND1, ERG, TCF3, CREBBP, TENT5C, JAK1, GNAS, EGFR, GATA1
Column: oncotarget-09-24970.nxml--Gene_2

Genes (27): PIK3CA, XRCC1, SMC1A, STAT5A, MDM2, TRAF3, RAD21, STAT5B, MEF2B, MLH1, PIGA, MAP2K4, NTRK1, STAG2, SMC3, SMAD4, NF2, NQO1, PTEN, MAP3K7, NTRK2, SETD2, NT5C2, SYK, PDGFRA, MTHFR, NOTCH2
Column: oncotarget-09-24970.nxml--Gene_3

Paper: PMC5982761
